Paper: PMC8653779
Gene lists read by software from the paper's tables and supplementary files (Rummagene). Names were converted to human gene symbols, whatever the organism studied; row order is not kept.

Column: v1.xml-Table_3-Gene
Genes (6): NPHP1, IFT122, AQP2, GLA, REN, COL4A3
